Paper: PMC7011138
Gene lists read by software from the paper's tables and supplementary files (Rummagene). Names were converted to human gene symbols, whatever the organism studied; row order is not kept.

Column: JCMM-24-2123-s001.docx-2-GeneSymbol
Caption: in our laboratory. The IC50 values of these four cells are shown in Figure **S1**  Click here for additional data file
Genes (18): FBN2, FBXO38, FCHO1, FEN1, FGD3, FGF14, FGF18, FGFR1OP2, FGFRL1, FN1, FOXA3, FOXC1, FSTL1, FXYD6, FYCO1, FYN, FZD1, MYOF
